Gene lists read by software from the paper's tables and supplementary files (Rummagene). Names were converted to human gene symbols, whatever the organism studied; row order is not kept.

Genes (7): SNAP25, MAP2, ALDH1L1, GAD2, TH, GFAP, DNAH8
Column: 12015_2021_Article_10319.nxml--Unnamed_0
Caption: We next tried to characterize the types of differentiated cells derived from HSP27 and S**1**  Fluorescence quantification of induced neural cell by various neuron and astroglial markers. PDMCs with HSP27 and S100A16 co-silencing 18 days post co-silencing were probed with various neuron and astroglial marker antibodies, and appropriate secondary antibodies with FITC conjugation were applied thereafter. DAPI was used to stain the cell nucleus. Cells with immunofluorescence signals were subjected to fluorescence quantification in an NC 3000 image cytometer. The percentage of each fluorescence-positive cells over DAPI-positive cells were calculated. Data were collected from three independent experiments. The mean values of each marker in each experimental group were compared to the mean values in the shLuc group for statistical calculation. * p < 0.05; ** p < 0.01; *** p < 0.001. Abbreviations used: Microtubule-Associated Protein 2, MAP2; Neuron-specific Class III β-tubulin, TUJ1; ATPase, calcium pump of the plasma membrane ATPase; vesicular glutamate transporter 1, vGLUT1; N-Methyl-d-Aspartate Receptor 2B, NMDAR2B; synaptosomal-associated protein of 25 kDa, SNAP25; glial fibrillary acidic protein, GFAP; aldehyde dehydrogenase 1 family member L1, ALDH1L1; Glutamine Synthetase, GS; Glutamate decarboxylase 65, GAD65; Choline acetyltransferase, ChAT; Tyrosine hydroxylase, THMarkersMAP2TUJ1ATPasevGLUT1NMDAR 2BSNAP25GFAPALDH1L1GSGAD65ChATTH

Paper: PMC8930865
